Paper: PMC13565728
Gene lists read by software from the paper's tables and supplementary files (Rummagene). Names were converted to human gene symbols, whatever the organism studied; row order is not kept.

Column: v1.xml-Table_1-Gene_Name
Genes (11): STRIT1 GYPC ANK1 GPR158 GUCY1A1 SNCA DNAH5 NOC4L SEL1L3 PSMB7 SLC4A10
